Paper: PMC11188874
Source: Rummagene, which extracts columns of genes from supplementary tables. Genes are given as human symbols even where the study used another organism, and not in the table's order.

Column: crc-23-0528-s06.docx-0-Gene_Accession
Genes (30): CDC27 CPSF1 CDK14 CDK6 IMP3 NUDT21 BRAF EEF2 CDK18 CASP3 CDK13 HLA-C ETV6 CDK7 OS9 CDK9 COA6 HLA-A CASP6 MUC1 BCL9L HLA-B PRDX5 CPSF3 OGT CDK10 AP2S1 CDK1 GAS7 ETV5
